Source: Rummagene, which extracts columns of genes from supplementary tables. Genes are given as human symbols even where the study used another organism, and not in the table's order.

Genes (8): C3 CCR7 CD40 CD80 CD86 IL1B IL6 TNF
Column: 12967_2024_5829_MOESM2_ESM.docx-1-Targeted_gene

Genes (6): CCL4 CLEC7A CTSC CTSW MMP9 VSIG4
Column: 12967_2024_5829_MOESM2_ESM.docx-2-CXCL9

Paper: PMC11556194
